Source: Rummagene, which extracts columns of genes from supplementary tables. Genes are given as human symbols even where the study used another organism, and not in the table's order.

Genes (26): FGF7 EGFR SERPINB2 EGFL6 SELE CFB OLR1 FGF21 IL6 TCF21 LDLR CFI HPR FGF9 AQP9 CXCL8 PITX3 FNDC5 PPARGC1A ITLN1 FGF10 AREG FGF19 AOX1 SYT4 FGF1
Column: NIHMS514603-supplement-1.docx-3-Unnamed_0
Caption: Almost 90% (1,907/2129) of the genes were co-expressed in all three adipose depots (**Supplemental Information, Table S1**)

Paper: PMC3925764
